Paper: PMC4363658 (part 2 of 2)
Source: Rummagene, which extracts columns of genes from supplementary tables. Genes are given as human symbols even where the study used another organism, and not in the table's order.

Column: pone.0119836.s001.xlsx-Table_A-Unnamed_1
Genes (152): ABCG2, ADA, ADAM8, ANKRD33B, APBA2, APBA3, APOBEC3G, APOC1, APOE, ARL14EP, ATP6V1C1, B2M, BDP1, BIRC3, C16orf95, CARD16, CASP4, CCDC50, CCND2, CD46, CD63, CD70, CD74, CD83, CDC42, CDC42SE2, CELA2B, CENPQ, CHI3L1, CIP2A, CMTM3, COX17, CPA3, CPED1, CXCL10, CXCL8, DBI, DDX6, DHX9, DLD, EGFR, EIF2AK2, EMB, EPSTI1, ERAP2, FLNA, FOXN3, GALNT1, GDF11, GNAI1, GPATCH2L, H1-5, HERC5, HERC6, HLA-A, HLA-C, HLA-DMA, HLA-DPA1, HLA-E, HLA-F, HLA-G, HSD17B4, IER3, IFI16, IFI27, IFI35, IFI44, IFI44L, IFI6, IFIT1, IFIT2, IFIT3, IFIT5, IFITM1, IL1B, IL2RG, IRF1, ISG15, ITGA2B, KIFAP3, KLF11, KLHL5, KYNU, LACTB, LONRF1, MCAM, MCTP2, MITD1, NDUFS4, NFATC2, NFE2L3, NFKB1, NFKBIA, NFKBIB, NFKBIE, NFKBIZ, NINJ1, NIT2, NLRC5, NUP153, NXT2, NYNRIN, OAS3, P3H2, PAPOLA, PARP12, PARP9, PLSCR1, PPFIBP1, PRCP, PRKD3, PRKG1, PSMB10, PSMB9, RAB38, RAB8B, RIPOR3, RPS7, RRAD, RSAD2, SAMD9, SHB, SLC16A9, SLC66A2, SMAD3, SNX10, SQOR, SRGAP2, SRSF7, STAP1, STAT1, SUB1, TANK, TAP1, TAPBP, TDRD7, TESPA1, TIFA, TMEM220, TNFSF13B, TRAF3, TRAPPC10, TRIM22, TRIM29, TUBAL3, TXNIP, UGCG, USP18, USP47, WDR41, YTHDC2, ZNF22

Column: pone.0119836.s001.xlsx-Table_C-Unnamed_1
Genes (843): AARS1, ABAT, ABCB4, ABCB6, ABCB7, ABCC4, ABCF2, ABI2, ABTB1, ACRBP, ACSL1, ACSM3, ACTA2, ACTG1, ACVR1, ADAM9, ADD1, ADD3, AFF4, AGA, AGO2, AGO3, AGPAT4, AGTPBP1, AHRR, AKAP9, ALAD, ALAS2, ALDH6A1, ALPK1, AMFR, ANAPC5, ANGEL2, ANK1, ANKIB1, ANKRA2, ANKRD11, ANKRD12, ANKRD18B, ANKRD28, ANKRD9, ANTXR2, ANXA3, ANXA5, AP2A2, AP2B1, APLP2, APOBEC2, APOLD1, AQP1, ARFGEF1, ARG2, ARHGAP5, ARHGEF12, ARHGEF7, ARID4A, ARIH1, ARL8B, ARNT, ART4, ASAH1, ASB1, ASCC1, ASNS, ASPM, ASS1, ATAD2, ATF2, ATF3, ATF5, ATF6, ATF7IP2, ATG16L2, ATG4A, ATP2B1, ATP5F1C, ATP7A, ATXN3, AXL, B3GALNT1, B3GNT7, B4GALT3, BACE2, BAZ2A, BAZ2B, BBC3, BBS12, BBS2, BCAP29, BCL11A, BCL2L11, BCL2L13, BCL2L2, BCL6, BEX2, BICRAL, BIN2, BKGD, BLTP1, BMP2K, BMPR2, BRAF, BRD10, BRI3, BRPF3, BRWD1, BRWD3, BSG, BSPRY, BTG1, C10orf88, C17orf75, C21orf58, C5orf34, C6orf89, C9orf72, CA3, CALCOCO2, CAPS2, CARD8, CARS1, CBFA2T2, CBLB, CBS, CBX7, CCDC15, CCDC186, CCDC28A, CCDC6, CCNB1IP1, CCND3, CCNDBP1, CCNG1, CCNG2, CCNI, CD24, CD36, CD44, CD47, CD55, CD58, CDC14A, CDC34, CDC42BPA, CDH6, CDKN1B, CDR2, CDT1, CDV3, CDYL, CEBPB, CEBPG, CEP57, CEP70, CERT1, CGRRF1, CHAC1, CHD2, CHMP4C, CHMP5, CHST11, CHST12, CIRBP, CLCN6, CLDN15, CLIC4, CLK1, CLK4, CNN3, CNNM2, COA1, COBLL1, COCH, COG3, COG5, COMT, COPB1, COQ10B, COX7A2L, CPEB2, CPT1A, CR1, CR1L, CRACD, CRB1, CRBN, CREBBP, CSNK2A2, CTBS, CTH, CTSZ, CUL4B, CYB5R1, CYBRD1, DCP1B, DCP2, DCTN4, DCUN1D1, DCUN1D4, DDB2, DDIT3, DDIT4, DDX59, DENND4C, DEPDC1, DHPS, DHRS7, DHX40, DIP2A, DMAC2L, DMXL1, DNAJA4, DNAJB14, DNAJB9, DNAJC1, DNAJC4, DNASE1L1, DOCK11, DOCK8, DPY19L4, DSG2, DTWD1, DYNC1H1, DZIP3, ECPAS, ECT2, EEIG1, EFHC1, EHBP1L1, EIF1, EIF1B, EIF2A, ELMO1, EME1, ENDOD1, ENPP4, ENTPD5, EP300, EPB41L4A, EPOR, EPRS1, ERBIN, ETFDH, EVI2B, EXOC1, EZH1, F11R, FAF1, FAM24B, FAM53B, FAXDC2, FBXL20, FBXL4, FBXO30, FBXO42, FBXO9, FCHO2, FDFT1, FGD4, FGFR1OP2, FKBP1B, FLCN, FLNB, FNBP1, FNBP1L, FNBP4, FNIP1, FRY, FTH1, FUT1, FXR1, FYN, FYRD1, GAB2, GABARAPL1, GARRE1, GAS2L3, GATAD1, GCLM, GCNA, GDF15, GDI1, GDPD1, GDPD5, GFOD1, GFPT1, GGPS1, GINM1, GK, GKAP1, GLMP, GLUL, GOLGA2, GOLGA8A, GOPC, GPSM2, GPT2, GRAP2, GRB10, GSR, GUSB, GYPC, GYPE, GZF1, H1-0, H2AC25, H2AC6, HAGH, HDAC5, HDAC6, HEATR5A, HECA, HECTD1, HECTD4, HERC4, HERPUD1, HERPUD2, HIPK2, HIVEP2, HMBOX1, HMGCR, HMGCS1, HMOX1, HNRNPLL, HP1BP3, HSD17B11, HSD17B6, HSPA6, IDH1, IFRD1, IGBP1, IGF1R, IGSF3, IL15RA, IL1R1, INPP5D, INSIG1, INTS10, IRAG2, IRF2BP2, IRF6, IRS2, ITCH, ITGB1, ITPR1, JADE1, JAK2, JAZF1, JMJD1C, JMY, KCMF1, KCNE3, KCNK1, KCNN4, KCTD18, KLC3, KLF3, KLF6, KLF9, KLHDC2, KLHDC8A, KLHDC8B, KLHL12, KLHL24, KLHL6, KMT2A, KMT2C, KMT5B, KREMEN1, KSR1, LAMP2, LAMP3, LARS1, LCOR, LCORL, LETMD1, LGALS8, LGR4, LIPT1, LMO4, LNPK, LONP1, LPXN, LRATD2, LRP10, LRRC37B, LRRC8D, LRRFIP2, LY9, LYL1, LYST, MAFB, MAN1A1, MAN2A2, MAP3K2, MAP4, MAP4K4, MAPK1, MAPK14, MAPK8IP3, MARK3, MBD5, MBD6, MBNL2, MBNL3, MBOAT2, MBP, MCTP1, MEF2A, MEF2C, MEGF9, MFHAS1, MIB1, MICA, MICALL1, MICB, MKI67, MKRN1, MND1, MORC3, MOSMO, MOSPD2, MPHOSPH9, MST1, MTHFD2, MTHFR, MTMR3, MTSS1, MXI1, MYEF2, NAPB, NBR1, NCOA3, NEDD4L, NEK2, NEK7, NFAT5, NFE2L2, NFIA, NIBAN1, NIPBL, NKTR, NLK, NMD3, NME3, NNT, NONO, NPHP3, NR1D2, NR2C1, NR2C2, NR3C1, NRDC, NRIP1, NSD3, NT5M, NUB1, NUDT21, NUDT4, NUMA1, NUP58, OARD1, ODF2, OGA, OGT, OR7D2, ORMDL1, OSBPL1A, OSBPL6, OSER1, OSTM1, OTUD1, OXR1, PABIR2, PACSIN2, PAFAH1B1, PANK3, PAQR8, PARP6, PBX2, PCGF1, PCGF5, PCK2, PCM1, PCMTD1, PCYOX1L, PDE4DIP, PDIK1L, PDLIM5, PDZK1IP1, PEAR1, PECAM1, PELI1, PELI2, PGM2L1, PHC3, PHF21A, PHF3, PHGDH, PHKB, PIK3C2A, PIP4P2, PIP5K1B, PLA2G6, PLAC8, PLAG1, PLD1, PLEKHM2, PLSCR4, PMM1, POLR1D, POLR3C, PPARA, PPCDC, PPM1A, PPP1R15A, PPP1R15B, PPP1R2, PPP3CC, PRIMPOL, PRKAB2, PRKAR1A, PRPSAP1, PSAT1, PSPC1, PSPH, PSRC1, PTAR1, PTEN, PTGS1, PTPDC1, PTPN2, PTPN4, PTPRC, PTTG1IP, PXK, QKI, R3HDM2, RAB11FIP3, RAB12, RAB39B, RAB3GAP1, RAB3IP, RAB6B, RABGAP1, RABGAP1L, RALGDS, RAP1GAP, RAPGEF2, RAPH1, RASD1, RB1CC1, RBCK1, RBM33, RBMX2, RCL1, RCOR3, RCSD1, RFFL, RFNG, RGL2, RGS16, RGS3, RHBDD1, RHEBL1, RHOT1, RICTOR, RIOK3, RIT1, RMND5A, RNF123, RNF135, RNF170, RNF182, RNF187, RNPC3, RORA, RPS6KA5, RPS6KC1, RRAGC, RRAGD, RSF1, RSRP1, RTN4, RWDD3, RXRA, RYR3, SACK1A, SAT1, SCLT1, SCYL2, SDHAF4, SDSL, SEC14L1, SEC14L4, SEC24A, SEC24B, SEC24D, SECISBP2, SEL1L, SELENOP, SENP6, SENP7, SERINC1, SERPINB1, SERPINE2, SESN2, SESN3, SETD2, SETDB2, SFPQ, SGPP1, SGTB, SH2B3, SH3GLB1, SIAH1, SIRT3, SLC11A2, SLC12A6, SLC12A7, SLC14A1, SLC1A4, SLC1A5, SLC22A16, SLC22A4, SLC22A5, SLC25A36, SLC25A37, SLC25A38, SLC2A1, SLC2A3, SLC2A4RG, SLC30A1, SLC33A1, SLC35A5, SLC35D2, SLC38A1, SLC38A2, SLC3A2, SLC44A2, SLC4A1, SLC7A1, SLC9D1, SMAD2, SMAP1, SMC6, SMCHD1, SNX16, SNX2, SNX24, SNX5, SOCS7, SORBS1, SOS2, SPAG9, SPSB2, SPSB3, SRXN1, SS18, SSBP2, SSX2IP, ST6GALNAC4, STARD4, STK11, STK17A, STK24, STK4, STRN3, STX2, SYF2, SYNJ1, SYTL1, TAF1, TAF15, TAX1BP1, TBC1D12, TBC1D15, TBC1D17, TBC1D5, TBL1XR1, TCAIM, TCEA1, TCERG1, TCF12, TCP11L1, TES, TESK2, TESMIN, TFPI, TFR2, TFRC, TGM2, THAP6, THBS1, TIAL1, TIMP1, TIPE1, TJP2, TM2D1, TM6SF1, TMEM106B, TMEM116, TMEM140, TMEM158, TMEM18, TMEM260, TMEM263, TMEM267, TMEM41B, TMEM59, TMEM65, TMEM87B, TMF1, TNFAIP8, TNFRSF10B, TNFRSF1A, TNK2, TNS1, TOP2A, TP53INP1, TPM4, TPP1, TRA2A, TRIB3, TRIM23, TRIM24, TRIM33, TRIM4, TRIM59, TRIM73, TRIOBP, TRIP11, TRIP4, TRPC1, TRPM7, TSC22D3, TSLIG2, TSLIG3C, TSPAN31, TSPAN5, TTBK2, TTC13, TTC14, TTC17, TTC7B, TTC9C, TUBB1, TUBE1, TUBG2, TUBGCP3, TUFT1, U2AF1L4, UBALD2, UBE2B, UBE2H, UBQLN1, UBR2, ULK1, UNC5CL, USP30, USP32, USP34, USP4, USP44, USP48, VAMP2, VCF1, VEGFA, VIM, VIRMA, VPS13A, VPS13B, VPS13C, VPS13D, VPS26B, VPS37A, VPS50, WAC, WARS1, WASHC4, WDFY1, WDR45, WDR59, WIPF1, WIPI1, WNK1, WNK3, WSB1, WWC3, XBP1, XPOT, XRCC1, XRN1, YARS1, YIPF4, YIPF5, YIPF6, YPEL2, YPEL3, YPEL5, YRDC, YTHDC1, ZBTB16, ZBTB20, ZBTB21, ZBTB4, ZBTB41, ZC3H6, ZC3H8, ZCCHC7, ZFAND1, ZFAND3, ZFAND5, ZFP36, ZFYVE1, ZMYM2, ZMYM5, ZMYM6, ZNF207, ZNF211, ZNF226, ZNF236, ZNF25, ZNF273, ZNF302, ZNF331, ZNF354A, ZNF419, ZNF43, ZNF449, ZNF451, ZNF493, ZNF529, ZNF558, ZNF561, ZNF581, ZNF585A, ZNF609, ZNF638, ZNF738, ZNF83, ZRANB1, ZXDC

Column: pone.0119836.s001.xlsx-Table_E-Unnamed_1
Genes (182): ABHD2, ACSL4, ANKRD28, AP2A1, APOOL, ARHGEF6, ARIH1, ARNT, ASAP1, ATM, ATP13A3, ATP8B1, AZU1, B3GALNT1, BDH1, CAND1, CAT, CD47, CDH1, CDK6, CEACAM6, CEACAM8, CELF2, CFDP1, CMBL, CPEB4, CPOX, CPT1A, CROT, CSNK1A1, CST7, CUL4A, CYCS, CYTL1, DHFR2, DHX36, DIP2B, DNAJC7, DSTYK, EGR1, EIF4B, ELF1, EMD, EPRS1, ESYT2, EZH1, FAM117B, FAM8A1, FLCN, FLVCR1, FOXO1, FUBP1, G3BP1, GABPB2, GCLM, GNA11, GNL3L, GOLGA4, GOLGA7, GOLIM4, GOLM1, GSE1, GTF2H3, GYPA, HIVEP3, HK2, HNRNPD, HNRNPM, IBA57, IKZF1, IL18, IL7, ITGA4, KDM3B, KIAA0232, KIF3B, KLC1, KLF3, KLHL24, KMT2C, LBH, LETMD1, LGALS3, LONP2, LPGAT1, LPP, LRIG2, LRRFIP1, LUC7L2, LYRM7, MAP7, MARK3, MATR3, MAVS, MBNL1, MDM4, MED13L, MGLL, MINDY1, MPO, MYO1C, NAP1L4, NAPEPLD, NDUFS1, NFATC2IP, NPHP3, PCSK7, PDS5A, PECR, PGF, PICALM, PLEKHA2, PLXND1, POLD2, POLR1B, POLR3E, PPM1H, PPM1K, PSPC1, PURB, RAPGEF2, RBM4, RDH10, RFWD3, RHOT1, RIPOR2, RNF149, RNF24, RNGTT, RPA3, RSU1, RYR3, SCD, SEC22C, SERINC5, SFXN1, SIAE, SLC16A10, SLC25A4, SLC26A2, SLC40A1, SMC4, SNRNP200, SOX6, SPG7, SSR3, STAU1, STRBP, STX16, SUZ12, SWT1, SYS1, TAB3, TACC1, TAF15, TFDP2, TM7SF2, TMEM250, TMIGD2, TMT1A, TRMT2B, TTBK2, TUBB2B, USP15, USP34, WNK1, WTAP, XRCC2, ZC3H11A, ZC3H7B, ZKSCAN1, ZMYND8, ZNF146, ZNF160, ZNF207, ZNF264, ZNF44, ZNF445, ZNF451, ZNF623, ZNF652, ZNF69

Column: pone.0119836.s001.xlsx-Table_G-Unnamed_1
Genes (1358): AARS2, AARSD1, ABCD3, ABCE1, ABCF1, ABCF2, ABHD17B, ABHD2, ACAD9, ACADSB, ACLY, ACOT7, ACSL6, ACTB, ACTL6A, ACTN4, ACTR2, ACY1, ADAT2, ADGRA3, ADH5, ADI1, ADNP, ADSL, AFG2A, AFG2B, AGK, AGPAT5, AGPS, AHSA1, AIMP1, AK2, AKAP1, AKR1B1, AKR7A2, AKR7A3, AKT1, ALDH18A1, ALG1, ALG14, ALG5, ALG8, ALKBH8, ALS2, ALYREF, AMD1, AMIGO2, ANAPC1, ANAPC13, ANAPC15, ANKRD16, ANP32A, ANXA2, AP1G1, AP3B1, AP3M1, API5, APOBEC3B, APOL4, APRT, APTX, ARAP2, ARF3, ARGLU1, ARHGAP22, ARIH2, ARMC8, ARPC5, ARRDC4, ARSB, ASF1B, ASL, ATAD3A, ATF7IP2, ATIC, ATOX1, ATP5IF1, ATP5MC1, ATP5MC3, ATP5MF, ATP5MK, ATP5PF, ATP6V0E2, ATP7B, ATPAF2, ATR, AURKB, B3GALT6, B3GNT5, BAG1, BAG2, BAG3, BAG4, BANF1, BCAP31, BCCIP, BCL7C, BCLAF1, BCORL1, BCS1L, BEND3, BEX1, BEX3, BICD2, BID, BIRC5, BLCAP, BMS1, BOLA3, BPNT1, BPNT2, BRI3BP, BRIX1, BUD23, BYSL, BZW2, C10orf95, C11orf24, C12orf43, C14orf119, C18orf54, C19orf25, C1GALT1C1, C1QBP, C6orf62, C8orf33, CA8, CACYBP, CALM1, CANX, CAPN15, CASP2, CASP6, CAST, CBR1, CBX2, CBX5, CBX6, CCAR2, CCDC124, CCDC50, CCDC51, CCDC68, CCDC85B, CCDC86, CCNJ, CCT3, CCT5, CCT6A, CCT7, CD320, CD36, CD81, CDC123, CDC25A, CDC42, CDC45, CDC6, CDCA7, CDK12, CDK2AP1, CDK4, CDK6, CELSR2, CENPL, CENPO, CENPU, CENPV, CENPW, CEP78, CERS6, CETN2, CFAP298, CFL1, CFL2, CHAC2, CHAF1B, CHAMP1, CHCHD1, CHCHD10, CHCHD4, CHCHD7, CHD1L, CHD7, CHEK1, CHERP, CHML, CHMP6, CHORDC1, CIAPIN1, CIB1, CIBAR1, CISD1, CLN6, CLP1, CLSPN, CMSS1, CNOT7, CNOT9, CNP, CNPY2, COA1, COA3, COA4, COA6, COA7, COASY, COCH, COLGALT1, COP1, COPRS, COPS6, COQ2, COQ3, COX14, COX16, COX4I1, COX5A, COX5B, COX7B, COXFA4, CPSF6, CPVL, CRLS1, CRYZ, CSE1L, CSRP1, CST3, CSTF1, CSTF2, CSTF3, CTBP1, CTPS1, CTPS2, CTR9, CTSC, CUL1, CUL3, CUTA, CXADR, CYB5B, CYB5D1, CYCS, DAD1, DARS2, DBI, DBNL, DBR1, DCAF13, DCAF4, DCAF7, DCPS, DCTPP1, DCUN1D5, DDX1, DDX18, DDX19A, DDX28, DDX46, DDX47, DDX55, DDX56, DENR, DERA, DESI2, DFFA, DFFB, DGUOK, DHFR, DHX15, DHX33, DHX57, DHX9, DKC1, DLAT, DLC1, DLST, DMAC1, DNAAF5, DNAJA1, DNAJC10, DNAJC15, DNAJC17, DNAJC8, DNPH1, DOLK, DPCD, DPH2, DPP3, DPY19L1, DPYSL2, DRG1, DSCC1, DTL, DUS2, DUSP14, DUSP6, DUT, DYNC2I2, DYNLL1, DYRK2, EAF2, EARS2, EBNA1BP2, EBP, ECHDC1, ECHS1, EEF2K, EFHD2, EFTUD2, EHD4, EI24, EIF1AX, EIF2B1, EIF2B3, EIF2S1, EIF3B, EIF4A3, EIF4B, EIF4E2, EIF5A, EIF5B, EIF6, ELANE, ELAVL1, ELP2, ELP5, EMC1, EMC8, EMG1, EML4, EMP3, EMSY, ENDOG, ENG, ENO1, ENSA, ENTPD7, ENY2, EPC1, EPSTI1, ERCC1, ERH, ESCO2, ESD, ESF1, ETF1, EWSR1, EXOSC2, EXOSC3, EXOSC4, EXTL2, FAABTP, FAAP100, FABP5, FAHD2A, FAIM, FAM120B, FAM124B, FAM162A, FAM174C, FAM217B, FAM32A, FAM78B, FANCI, FANCL, FARSA, FARSB, FASN, FASTKD1, FASTKD2, FASTKD3, FASTKD4, FASTKD5, FBL, FBXO45, FBXW9, FEN1, FERRY3, FIBP, FKBP11, FKBP1A, FKBP3, FKBP4, FLAD1, FOXRED1, FOXRED2, FPGS, FTSJ1, FTSJ3, FUBP1, FUCA2, FUT8, FXN, FZD3, G3BP1, G3BP2, G6PC3, GAL, GALE, GALNT4, GALNT6, GAR1, GART, GATAD2A, GATD3, GCN1, GEMIN4, GEMIN5, GEMIN6, GEMIN7, GFM1, GGA2, GINS1, GINS2, GINS3, GLRX2, GLT8D1, GMFB, GMNN, GNAI3, GNAS, GNB4, GNL2, GNL3, GNL3L, GNPNAT1, GON7, GORASP2, GOT2, GPAA1, GPATCH4, GPI, GRK3, GRPEL1, GRSF1, GRWD1, GSPT1, GSTA4, GSTZ1, GTF2H2, GTF3A, GTF3C2, GTF3C4, GTF3C6, GTPBP4, GUF1, H1-3, H2AZ2, HACD3, HAPSTR1, HARS2, HAT1, HAUS5, HAUS7, HDAC8, HDDC2, HDLBP, HEATR3, HELLS, HGH1, HIBCH, HILPDA, HMGB3, HMGN1, HMGN3, HMGN5, HMOX2, HNRNPA0, HNRNPA2B1, HNRNPA3, HNRNPAB, HNRNPC, HNRNPD, HNRNPDL, HNRNPH2, HNRNPL, HNRNPM, HNRNPR, HNRNPU, HOOK1, HP1BP3, HPDL, HPF1, HSBP1, HSD17B1, HSD17B10, HSP90AA1, HSP90AB1, HSPA14, HSPA1B, HSPA2, HSPA4, HSPA4L, HSPA5, HSPA8, HSPBP1, HSPE1, HSPH1, HYCC1, HYPK, ICAM2, ICMT, IDH2, IDH3A, IDI2, IFI30, IGFBP7, IGL, IL17RB, ILF3, IMMP1L, IMP3, IMP4, ING3, INIP, INTS5, INTS9, IPO4, IPO7, IQGAP1, ISG20L2, ISOC1, ISYNA1, ITGAE, ITGB1BP1, ITM2A, ITPA, ITPRID2, IVD, JKAMP, KANK1, KBTBD4, KBTBD8, KCNK5, KDELR2, KDM2B, KHSRP, KIAA1958, KIF5A, KLF10, KLHL23, KPNA1, KPNA3, KTI12, KYNU, L3MBTL2, LANCL2, LAP3, LARS2, LAS1L, LCMT2, LCP1, LDHA, LDLRAP1, LETM1, LHFPL2, LINS1, LLPH, LMBR1, LMNB2, LNX1, LPCAT3, LRP8, LRPAP1, LRPPRC, LRRC14, LRRC20, LRRC59, LSG1, LSM3, LSM5, LSM7, LTV1, LUZP1, LYAR, LYN, LYRM4, LYSET, MACROH2A1, MAD2L1, MAGED1, MAGOH, MAK16, MALSU1, MANEA, MAP3K15, MAP3K7, MAPKAP1, MAPKAPK3, MARCKSL1, MARS2, MARVELD1, MBD3, MCAM, MCAT, MCCC2, MCM10, MCM2, MCM3, MCM4, MCM5, MCM6, MCM7, MCM9, MCMBP, MCPH1, MCRIP2, MCTS1, MECR, MED24, MED31, MED4, MESD, MEST, METTL1, METTL13, METTL16, METTL21A, METTL25, METTL8, MFAP3, MFNG, MGST1, MGST2, MICOS10, MICOS13, MIEF1, MIF, MIMS1, MIPEP, MIS18A, MIX23, MKKS, MLEC, MLLT3, MMACHC, MNS1, MON1A, MORN2, MPHOSPH6, MPO, MPV17, MPZL1, MREG, MRM2, MRM3, MRPL11, MRPL12, MRPL13, MRPL14, MRPL15, MRPL17, MRPL18, MRPL19, MRPL22, MRPL23, MRPL24, MRPL27, MRPL3, MRPL35, MRPL39, MRPL4, MRPL40, MRPL41, MRPL42, MRPL46, MRPL47, MRPL50, MRPL51, MRPS11, MRPS12, MRPS14, MRPS16, MRPS17, MRPS18A, MRPS23, MRPS25, MRPS26, MRPS28, MRPS34, MRPS7, MRS2, MRTO4, MSH2, MSH6, MSI2, MTCH2, MTFMT, MTFP1, MTFR2, MTHFD1, MTHFD2L, MTMR1, MTMR2, MTREX, MTRR, MTURN, MUC1, MYBBP1A, MYCBP, MYDGF, MYLIP, N4BP2L1, NAA15, NAA38, NAA50, NADK, NAGA, NANP, NANS, NAP1L1, NARS2, NASP, NAT1, NAT10, NAXE, NBL1, NBN, NCBP2, NCLN, NCOA5, NCR3LG1, NCS1, NDC1, NDUFA1, NDUFA13, NDUFA3, NDUFA6, NDUFA7, NDUFA9, NDUFAB1, NDUFAF1, NDUFAF4, NDUFAF6, NDUFB1, NDUFB2, NDUFB3, NDUFB7, NDUFB8, NDUFB9, NDUFC1, NDUFC2, NDUFS5, NDUFS6, NDUFS7, NEDD8, NEFH, NELFCD, NF2, NFKB1, NFS1, NHP2, NIFK, NIP7, NIPA2, NIT2, NKRF, NLN, NME1, NMRAL1, NMU, NOC2L, NOC3L, NOL10, NOL11, NOL6, NOL9, NOLC1, NOM1, NOP10, NOP16, NOP56, NOP58, NOPCHAP1, NR2C1, NR2C2, NRAS, NREP, NSFL1C, NSUN2, NT5DC2, NTHL1, NTMT1, NUB1, NUCLEOLIN, NUDC, NUDT1, NUDT15, NUDT5, NUFIP1, NUP107, NUP160, NUP205, NUP35, NUP62, NUP85, NUP98, NUS1, NUTF2, NXT1, NXT2, OBI1, ODC1, OGFOD1, OPA1, OPA3, OTUD6B, OXCT1, PAFAH1B1, PAFAH1B3, PAICS, PAIP1, PAK1, PANK1, PANK2, PAPOLA, PARK7, PARL, PARP1, PASK, PAWR, PBDC1, PCBD1, PCDHGC3, PCID2, PDCD11, PDCD2, PDCD2L, PDCD6, PDE6D, PDHB, PDIA3, PDIA4, PDIA6, PDK3, PDRG1, PDSS1, PDXP, PEBP1, PES1, PFAS, PFN1, PGAP4, PGK1, PGM2, PGRMC1, PHB1, PHF5A, PHTF1, PIGU, PIGW, PIGX, PIK3R3, PKIA, PLOD2, PLXND1, PM20D2, PMM2, PNN, PNO1, PNPO, PNPT1, POGK, POGLUT3, POLA1, POLA2, POLD1, POLD2, POLDIP2, POLE2, POLE3, POLE4, POLR1A, POLR1B, POLR1C, POLR1E, POLR1F, POLR1G, POLR2D, POLR2E, POLR2F, POLR2K, POLR2L, POLR3B, POLR3G, POLR3H, POLR3K, POP1, POP5, POP7, PPA2, PPAN, PPAT, PPIA, PPIB, PPID, PPIH, PPIL1, PPP1R14B, PPP4R3B, PPRC1, PRADC1, PRDM11, PRDX4, PREB, PRELID1, PRICKLE4, PRIM2, PRKD3, PRKDC, PRMT1, PRMT2IP, PRMT5, PRMT6, PRMT7, PRORP, PROSER2, PRP4K, PRPF19, PRPF31, PRPF38A, PRPF4, PRPF40A, PRPS1, PRXL2B, PSMA2, PSMA3, PSMA4, PSMA7, PSMB2, PSMB3, PSMB4, PSMC2, PSMC3, PSMC5, PSMD1, PSMD11, PSMD12, PSMD14, PSMD9, PSME2, PSME3, PTMA, PTRH1, PTRH2, PUDP, PUF60, PUM3, PUS1, PUS7, PWP2, PYCR3, PYM1, QDPR, QRSL1, QTRT1, QTRT2, R3HCC1, RAB29, RAB8A, RABEPK, RAD1, RAD18, RAD51C, RAE1, RAN, RANBP1, RBBP4, RBFA, RBM12, RBM14, RBM15B, RBM28, RBM8A, RBMX, RCC1L, RDH13, REPIN1, REPS2, RFC2, RFC3, RIF1, RIOK1, RIOX1, RIOX2, RITA1, RNASE2, RNASE3, RNASEH2A, RNASEH2B, RNF10, RNF114, RNF20, RNGTT, ROMO1, RPL10, RPL22L1, RPL23, RPL37, RPL37A, RPL41, RPN2, RPP14, RPP40, RPS6, RPUSD2, RRM2, RRP1, RRP12, RRP15, RRP1B, RRP36, RRP9, RRS1, RTN4IP1, RUVBL1, RUVBL2, S100A4, S100A6, SAAL1, SACS, SAE1, SAXO6, SCAF11, SCAMP3, SCARB1, SCFD2, SCO1, SCO2, SDAD1, SDC4, SDF2L1, SDHAF3, SEC61A2, SEH1L, SELENOW, SEPHS1, SERBP1, SETD6, SETD9, SETMAR, SF3A3, SF3B3, SF3B4, SF3B5, SFPQ, SFT2D1, SFXN1, SFXN2, SFXN4, SGO1, SHLD2, SHMT1, SHQ1, SIGMAR1, SIRAL1, SIVA1, SKA3, SKIC8, SKP1, SKP2, SLC12A4, SLC16A1, SLC19A1, SLC25A10, SLC25A11, SLC25A12, SLC25A13, SLC25A15, SLC25A19, SLC25A32, SLC29A1, SLC30A9, SLC31A1, SLC35A4, SLC35B4, SLC39A14, SLC39A8, SLC43A3, SLC45A4, SLC52A2, SLC5A3, SLC5A6, SLC61A1, SLFN11, SLIRP, SMARCC1, SMARCE1, SMC4, SMCO4, SMIM12, SMIM7, SMS, SMYD2, SNAPC5, SNCA, SNF8, SNIP1, SNRNP25, SNRNP40, SNRNP70, SNRPA1, SNRPB, SNRPC, SNRPD1, SNRPD3, SNRPE, SNRPF, SNRPG, SNU13, SOAT1, SOD2, SORD, SPDL1, SPG7, SPICE1, SPN, SPTSSA, SREK1IP1, SRFBP1, SRM, SRPK1, SRPRB, SRRT, SRSF1, SRSF11, SRSF2, SRSF3, SRSF6, SRSF7, SRSF9, SSB, SSBP1, STARD7, STIP1, STMN1, STON2, SUB1, SUCLG2, SUGT1, SUPT16H, SURF4, SURF6, SUV39H1, SUV39H2, SYDE2, SYK, SYNC, SYNCRIP, TACO1, TAF13, TAF5L, TAGLN2, TANGO6, TAP2, TARDBP, TATDN2, TBC1D7, TCEAL9, TCOF1, TCP1, TEFM, TFAM, TFB1M, TFB2M, TFDP1, TFIP11, TGFBRAP1, TGIF2, THOC6, THOP1, THUMPD2, TIMM10, TIMM13, TIMM17A, TIMM21, TIMM22, TIMM23, TIMM50, TIMM8A, TIMM8B, TIMP3, TIPIN, TLCD3A, TLDC2, TMED2, TMED4, TMED8, TMEM109, TMEM11, TMEM126A, TMEM147, TMEM14A, TMEM160, TMEM167A, TMEM177, TMEM186, TMEM201, TMEM248, TMEM33, TMEM50A, TMEM64, TMEM68, TMEM70, TMEM97, TMEM98, TMTC4, TMX1, TOMM22, TOMM34, TOMM40, TOMM40L, TOMM5, TOR1AIP2, TP53BP1, TPI1, TPMT, TPRKB, TRA2B, TRAF3, TRAP1, TRAPPC2L, TRIAP1, TRIM14, TRIM29, TRIM32, TRIP13, TRIP6, TRIT1, TRMT1, TRMT10C, TRMT5, TRMT6, TRMU, TRNT1, TRUB2, TSEN2, TSFM, TSLIG1, TSLIG3A, TSLIG3B, TSN, TSPAN3, TSPAN4, TSPO, TSPYL4, TSR1, TTC1, TTC4, TTC5, TTI1, TTLL12, TUBB4B, TUBB6, TUFM, TUSC2, TWNK, TXNDC17, TYMS, U2AF2, U2SURP, UAP1, UBA1, UBA5, UBAP2, UBAP2L, UBE2G2, UBE2L3, UBE2N, UBE2NL, UBE3B, UBL5, UBQLN4, UCHL3, UCHL5, UCK2, UFD1, UHRF1, UMPS, UNG, UNK, UPF3A, UQCC2, UQCR10, UQCRC1, UQCRQ, URB1, URB2, URI1, USP36, USP46, UTP11, UTP15, UTP25, UXS1, VAC14, VARS1, VCP, VDAC1, VIRMA, VKORC1, VOPP1, VPS18, VPS25, VPS37B, VRK1, WBP11, WDR12, WDR18, WDR3, WDR33, WDR35, WDR36, WDR4, WDR43, WDR46, WDR73, WDR74, WDR77, XPO5, XRCC5, XRCC6, YIF1B, YTHDF2, YWHAB, YWHAE, ZBED1, ZBTB24, ZBTB9, ZC3HAV1, ZC3HAV1L, ZCCHC17, ZDHHC16, ZMPSTE24, ZMYND19, ZNF141, ZNF195, ZNF200, ZNF202, ZNF207, ZNF275, ZNF326, ZNF35, ZNF443, ZNF511, ZNF512, ZNF512B, ZNF544, ZNF593, ZNF614, ZNF670, ZNG1A, ZNRD2, ZNRF3, ZRANB2, ZSCAN5A, ZWILCH
